Paper: PMC9950937
Source: Rummagene, which extracts columns of genes from supplementary tables. Genes are given as human symbols even where the study used another organism, and not in the table's order.

Column: Table_1.xls-Table_S1-Unnamed_2
Caption: R package (version 1.44.0). The annotated file of related immune pathways was provided in **Supplementary Table S1**  Click here for additional data file
Genes (13): CXCL10 CD40 CD2 GPR146 CCL16 IDO1 BTLA DDX4 B2M VSIR PRF1 HLA-E CCL5

Column: Table_1.xls-Table_S1-Unnamed_3
Caption: R package (version 1.44.0). The annotated file of related immune pathways was provided in **Supplementary Table S1**  Click here for additional data file
Genes (12): GZMA CD226 VSIR HLA-A TPO CD58 SELP LAG3 PLAT CD274 CD19 IFIT1

Column: Table_1.xls-Table_S1-Unnamed_4
Caption: R package (version 1.44.0). The annotated file of related immune pathways was provided in **Supplementary Table S1**  Click here for additional data file
Genes (12): CD27 CCND1 LGALS9 TGFBR2 IFIT2 AHR CD160 CD70 TAP1 CTLA4 HLA-C CD8B

Column: Table_1.xls-Table_S1-Unnamed_5
Caption: R package (version 1.44.0). The annotated file of related immune pathways was provided in **Supplementary Table S1**  Click here for additional data file
Genes (9): CXCL10 PDCD1LG2 CD244 CXCL2 IFIT3 ICOSLG TNFRSF9 LGMN CD28

Column: Table_1.xls-Table_S1-Unnamed_6
Caption: R package (version 1.44.0). The annotated file of related immune pathways was provided in **Supplementary Table S1**  Click here for additional data file
Genes (10): NECTIN3 PLAUR CD274 CCL14 SLAMF1 HLA-DQB1 CD40LG IRF7 CXCL13 ICOS

Column: Table_1.xls-Table_S1-Unnamed_7
Caption: R package (version 1.44.0). The annotated file of related immune pathways was provided in **Supplementary Table S1**  Click here for additional data file
Genes (9): TGFBR3 CXCL9 ICOS CTLA4 TNFSF14 CD80 HLA-DQB2 AIM2 ISG20

Column: Table_1.xls-Table_S1-Unnamed_8
Caption: R package (version 1.44.0). The annotated file of related immune pathways was provided in **Supplementary Table S1**  Click here for additional data file
Genes (9): IL11RA MX1 HAVCR2 HLA-DQA2 SLAMF1 MMP7 GNLY TNFSF15 PDCD1LG2

Column: Table_1.xls-Table_S1-Unnamed_9
Caption: R package (version 1.44.0). The annotated file of related immune pathways was provided in **Supplementary Table S1**  Click here for additional data file
Genes (9): TNFRSF18 CCL11 TIGIT TNFSF18 MX2 LAG3 HLA-DQA1 GZMB ICAM1

Column: Table_1.xls-Table_S1-Unnamed_10
Caption: R package (version 1.44.0). The annotated file of related immune pathways was provided in **Supplementary Table S1**  Click here for additional data file
Genes (9): IL4I1 IFNG LAIR1 TNFRSF25 MX2 CD70 HLA-A RSAD2 TNFSF4

Column: Table_1.xls-Table_S1-Unnamed_11
Caption: R package (version 1.44.0). The annotated file of related immune pathways was provided in **Supplementary Table S1**  Click here for additional data file
Genes (9): TNFSF10 TNFSF8 HLA-DMA IL12A TNFRSF4 CXCL9 IL33 TIGIT TNFSF9

Column: Table_1.xls-Table_S1-Unnamed_12
Caption: R package (version 1.44.0). The annotated file of related immune pathways was provided in **Supplementary Table S1**  Click here for additional data file
Genes (7): IL12B HLA-DOB CXCL12 ICOSLG TNFSF9 ANXA1 TNFRSF8

Column: Table_1.xls-Table_S1-Unnamed_13
Caption: R package (version 1.44.0). The annotated file of related immune pathways was provided in **Supplementary Table S1**  Click here for additional data file
Genes (6): CXCL10 TLR2 HLA-DRB1 IRF1 TNFRSF9 KIR3DL1

Column: Table_1.xls-Table_S1-Unnamed_14
Caption: R package (version 1.44.0). The annotated file of related immune pathways was provided in **Supplementary Table S1**  Click here for additional data file
Genes (6): HFE TNFSF14 PLA2G2D CD86 BMPER PRF1

Column: Table_1.xls-Table_S1-Unnamed_15
Caption: R package (version 1.44.0). The annotated file of related immune pathways was provided in **Supplementary Table S1**  Click here for additional data file
Genes (5): STAT1 BMP8A PDCD1 ITGA2 HLA-B

Column: Table_1.xls-Table_S1-Unnamed_16
Caption: R package (version 1.44.0). The annotated file of related immune pathways was provided in **Supplementary Table S1**  Click here for additional data file
Genes (5): TBX21 HLA-DRB5 LAIR1 CXCL11 MX1
